Paper: PMC10534172
Source: Rummagene, which extracts columns of genes from supplementary tables. Genes are given as human symbols even where the study used another organism, and not in the table's order.

Column: main.nxml--Short_name
Caption: and folate metabolism (Fig. 1E). Proteins involved in the energy metabolism are listed in **Table 4**  Effects of dietary riboflavin supplementation on selected differentially expressed proteins in breast muscle of Pekin ducksACADLACADMACADSACSL6DLDGPD2ETFASDHASDHBSDHCSDHDSUCLA2NDUFB9NDUFV2NDUFA4NDUFS1NDUFS7UQCRC2
Genes (18): COXFA4, ACADS, DLD, NDUFB9, ETFA, GPD2, SUCLA2, SDHD, UQCRC2, SDHA, SDHB, NDUFS7, ACADL, NDUFV2, ACADM, ACSL6, SDHC, NDUFS1

Column: mmc4.xlsx-Sheet1-Unnamed_2
Caption: Supplementary data 4
Genes (72): UBE2A, FGA, RBM39, NDUFS7, CPM, TTR, GATM, UBE2N, BHMT, TXLNB, PLN, IVD, PSMD14, ABCA4, ACADL, ACSL6, CROCC, PREP, TPM1, TFG, NDUFB9, UQCRC2, UCHL1, UBA3, CYBC1, DLD, HMGCL, L2HGDH, NT5C2, MAPDA, RAB21, ANXA1, TNNC1, NDUFS1, GNAI3, FGG, SDHB, SH3BGRL3, DBNL, OXCT1, ACADS, NNT, COXFA4, ACADM, AKR1D1, LTF, SDHC, GLRX3, MTAP, TREM2, ABHD11, DMGDH, SDHD, PXN, HMBS, PPIA, OARD1, HRAS, COQ8A, NDUFV2, MAT2B, SDHA, FUCA2, AAMDC, NEU2, GPD2, GNAQ, PSMD9, PRPSAP2, SUCLA2, VBP1, ETFA
